Paper: PMC10260318
Gene lists read by software from the paper's tables and supplementary files (Rummagene). Names were converted to human gene symbols, whatever the organism studied; row order is not kept.

Column: BMRI2023-3304105.nxml--Formulations; BMRI2023-3304105.pdf-9-Formulations
Caption: The physicochemical characteristics of NPs strongly depend on the formulation composition. **Table 6**  Physicochemical characteristics of HA-coated CHI/gelatin NPs containing METF1F2F3F4F5F6F7F8F9F10F11F12F13F14F15
Genes (10): ATP5PF, F10, F11, F12, F2, F3, F5, F7, F8, F9
